Gene lists read by software from the paper's tables and supplementary files (Rummagene). Names were converted to human gene symbols, whatever the organism studied; row order is not kept.

Genes (726): CCDC28A CCIN NSDHL STK32C TMEM82 RBMX2 WDR45 TGIF1 HOGA1 TTK STK3 LAS1L MOGAT1 PPM1A RAVER2 HNRNPF MICAL2 OFD1 SFXN2 TMPRSS7 OAZ1 PRDX1 PGAP6 RBMX PTPRD RAD51D GEMIN8 SUFU VWA8 RBBP7 EEIG2 ARRDC4 PTPRR SCML2 DOCK11 FHDC1 GABPB1 IFT38 ATP6V1F ESX1 PDE4D NDST3 ANKRD9 RBM28 GTPBP2 CLIP1 ROPN1 BANF2 FYCO1 FAT4 HOXA7 DMD SMC1A OPCML TOR1AIP1 DCLRE1C AIF1 H3C8 GRM7 TUBA8 ODF2 RBM25 CCNL1 H4C3 ABCD1 EIF4A2 DNAJB1 RLIM KDM5C USP11 RIIAD1 ACTRT3 XKRX USP9Y DYNLT3 FAM220A SGCZ SMO DAPK3 FKBP7 HNRNPH1 FAM187B VPS51 JARID2 LTN1 NCMAP TMEM107 PXDC1 PWWP3B TFAM PRM2 CDC34 MEPE KCNIP1 OTUD6A WNK3 H4C8 CLK3 PGRMC1 DYTN TEX14 CCDC184 H1-1 RBM3 UPF3B ERCC6L TAF7L KDM2B DOCK2 LAMA2 STX11 PRM1 MLLT3 TRIM59 ZDHHC19 USP51 ZMYM3 FHL5 NRG1 TRUB2 TXNIP RIMS1 GALNTL5 SIAE RBM18 PGBD5 WDR76 CABYR OPHN1 IDH3G ALLC OAZ2 OTUB2 APBB2 ACR H1-2 HBS1L DYNLL2 CASK H3-3A SP100 PGRMC2 SBSN GMFG SEMA3F CAST DDX3X ANTXRL EAPP ACADL CCT3 ACTRT2 ALG13 GSG1 AKIRIN2 AK1 UXT MICOS10 PCIF1 TIMM10B BPNT2 CTNNA3 MINDY2 NKAP TOMM34 HNRNPU SLC5A9 TFPI TNS3 PABIR2 CTNNA2 CHL1 ANP32E H3C1 SCN2B DACH1 AMPD1 XK FANCD2OS PRUNE2 CFTR H4C16 IRGC ASB8 UBE2A HABP4 WDR74 DENND10 TBC1D32 SF3B1 FBXO36 MAEL WDR13 SUV39H2 DUSP10 PSD3 MRRF HDC SLX4 ANKEF1 TRIM41 MSH4 KDM6A GLA FNDC8 CAPN8 OTUD5 CRYGS TSACC FTO HOOK1 CNTFR ACTL10 MAGEA8 SMCP TAF13 LDLRAD4 MYRFL EGR3 SEMA3D PQBP1 CYLC2 PRPS1 SF1 DNAJB8 STT3B SPART UNC5C CCL28 OAZ3 H2AJ SEMA4G TTI2 PPME1 SEMA3E SLC4A1AP MUS81 NXT2 INTS14 PTTG1IP NTN4 SLC35A2 UBE2D3 OSBPL10 TCEANC UBN2 UBE2G1 SPATA24 SPAG4 LPP HNRNPH2 PLEKHA6 SPOP AMN1 FLNB TIMP2 CD9 EIF4G3 TMEM239 BRK1 MED14 NKAIN3 SUV39H1 FDX1 GRIN2B STRN TXLNG ST6GALNAC2 ZNRF1 OXSM SNX7 CADPS2 PLA2G10 RAB35 ARHGAP21 CACNA1A PDCD1LG2 ITGAD PBDC1 KIF4A PIGA CDC37L1 MROH2A BARX2 PABIR3 H2BW2 CNTN5 PGAP2 RIMS2 CXCR6 MLLT10 PCDH15 TSPAN13 RPS6KA3 RDM1 CSPP1 RPGRIP1 SLC44A1 PPIA CDH19 HM13 CNTNAP2 FILIP1L TNP1 EEF2 HTATSF1 DCUN1D1 MRPL22 SLC25A5 PDGFB SP110 ERBB4 NDEL1 RIBC1 ARHGAP30 UBE2N DCTN4 CNTN4 NAV3 OPLAH LAMA3 NDUFA1 SMIM13 C2CD3 TMEM191C RS1 SPARCL1 HERC1 HDAC9 LONRF3 MEX3B NUDT15 AKAP3 GEMIN5 KLHL15 CEP85L LZTS2 PTP4A2 TBXAS1 AIDA TSC22D3 SIRT2 CBY2 BTG4 GALNT10 DOT1L MECP2 NKRF TMPRSS15 TRDN PPP2R5A GFRA2 UGT1A5 CHN2 DLC1 CCL8 NELFB UBAP2L PHF6 SUPT7L FAM53C LSAMP ZBTB7C PXYLP1 RAP2C KCTD16 PKM CSMD2 PLEKHA3 SAMD4B CLASP1 CMSS1 SPATA7 ERICH3 USP9X FAM13B VBP1 GABRB1 IPO5 NOTCH2 PKD1L3 SRPRB MAGEA3 CHST11 SMCO4 REXO2 OXR1 SLC41A3 CSNK1D DPYD GLRX2 CSMD3 UBE2K UBE2V2 ST8SIA1 EDIL3 TNP2 SLC30A1 H4C1 PPP1R9A SLC66A2 HCN1 HMGB4 FSCN3 GAPDHS SRGAP1 TMEM184C PCF11 ANK1 MECOM EIF1 STAG2 SRP9 SUCLA2 KYNU ZC3H4 TOGARAM2 TAF9B HTR2C TRIP12 LRRK1 ATP1B1 TSHZ2 PRKCA FBXO24 RNF38 PFKM ZFAND6 CAPZB GTSF1 MSL3 MAP7D2 ACTB FAM110A TENT4B EPHA5 PISD UGT1A1 CIMIP2A ABCB11 TAOK1 MGMT CDK16 CEP350 CNR1 CDC14A ZRSR2 ABHD6 ARHGAP44 SLC4A7 BLOC1S2 MORF4L2 SFI1 KIF2B GTF3C6 CUL1 CD247 PRCP POLR2A BMP8A UBE4B PDZD11 CEP95 DDX5 ACTL9 TRIM17 H4C9 UBA52 SP1 ADAMTS19 CCDC34 RANGAP1 ATF5 PEAR1 LRRC40 TEX11 NDUFA9 CACNA2D3 TMCO2 RGS22 THAP7 KCNH7 TRPM8 OGA PRAME PPFIA2 ESRRB DLGAP2 NUDT18 ARSJ PHF8 GIT1 DUSP3 IBA57 TAB3 HS6ST2 TMED10 DMRTC2 CLU MTCL1 RGS3 TRO HMGCS1 HCFC1 ABHD5 CETN2 TOR1AIP2 PDZD8 KCNJ16 CHID1 FGF14 EVI5L UBXN8 ETNK1 SDK1 FMR1 SEMA5A TVP23B NXF2 NDUFB11 H2AX MAGEA2 KLF11 SAMD4A USP25 TENT5D TMEM125 NSUN4 SLC39A10 NAALAD2 ADRM1 OGT TIMM17B NETO1 PPM1G KLF2 TTC17 ATP11C ROBO2 HCCS LRP1B CLEC2D SLC25A53 MMP16 MAML2 CADM2 GPATCH2 OTUD4 ARMCX5 TKTL1 DDHD1 THTPA SCAMP1 SYAP1 SPATA3 CUL5 LYST AP1S2 HNRNPC TTPA MID1 MED12L DIDO1 ODF1 PPP1R3F NID2 RNF4 NECAB3 CDH12 RNF138 RNF133 NUP62 ZFHX2 GP6 DMXL1 RNF180 GALNTL6 BCAP31 PATE2 ANGEL1 CLIP4 GRID2 ATP6AP2 MPHOSPH9 ASTN2 AWAT2 LPIN1 MYOM2 DENND6B BROX TRAPPC2 MYNN CSTF2 GPR19 MBTPS2 BCL11A CDH11 CDK12 MEX3D DNAJC9 SGCA ACTR1A YWHAZ UBB PLEKHA5 POLDIP3 YY2 LYPD4 PDPK1 SPATA17 CRK SLC16A7 PTPN6 CCNB3 SRSF4 MDGA2 SLC45A1 H2BC1 DRG1 BEST1 HHAT DYNLT5 NCOA7 DGAT2 SDK2 NFKBIB PANX2 C12orf57 SLC6A14 ASB17 DDX17 NUP98 THOC2 KCNK10 STX5 RAB3IL1 TTLL11 ZFX EPHA6 PKD2L1 HUWE1 ACRBP WDR44 CLDN14 UGT1A10 SPA17 MAT2A GPRASP1 UBC YIPF6 UBL4B PLEKHA7 LINGO2 RPGR CYP51A1 SENP1 SRSF11 NABP1 PTP4A3 MEX3C AK5 LRRC14 COMMD10 GALNT13 INTS6 GALNT7 UBR7 MAOA H3-3B IGFALS H2BC11 GTSF1L ELOF1 DOCK1 DHX9 SCRT1 USP7 VMA21 UNK SMIM14 SOCS1 ATAD2B SIRT4 CUL4B IL31RA NTMT1 NGLY1 UGT1A9 KCNIP4 RBM10 USP44 H2AC1 GSTO2 STK33 DENND1A SPINK5 RECQL4 SEC24D DLG2 CALR3 MAGEB18 PAFAH1B1 MAGI2 ABHD2 MCTS2 FBH1 CLDN24 NRXN1 SP140 PLCB1 PRM3 PKD2L2 ENPP6 MYO3A MAGED1 CDH18 EIF4ENIF1 PARN TAF12 ATP8A1 FUS TBC1D25 SSR4 CFL1 PRR30 JUND
Column: pbio.3001085.s010.xlsx-Fig_7A-MLX_TESTES; pbio.3001085.s010.xlsx-Fig_7E-MLX_TESTES; pbio.3001085.s010.xlsx-Fig_S7A-GENE_LIST_UPLOADED_TO_ENRICHR_MLX_TESTES_855_GENES
Caption: *** p < 0.0001. The underlying data for Fig 1B–1F can be found in **S1 Data**  An Excel file containing the raw numerical data needed to reproduce data in this report with the exception of Fig 3K.(XLSX)  Click here for additional data file

Genes (768): FAM199X ATP5F1B SMS HNRNPU CMSS1 SEPHS2 FILIP1L KDM5D SLC25A24 HEPH COL4A6 GABRQ HPRT1 TATDN1 NKAIN2 ABCA1 APAF1 ZNRF3 CDC14A PFKP LYST SECISBP2L DUSP12 IFT80 ZFX TMEM132B TCAIM AFM SCML2 TMTC1 CDK8 PCCA DYTN ZDHHC9 WDR76 GPC4 PAXBP1 SLC38A9 PPIP5K2 HSPA5 INTS14 AIDA PLEKHB1 PRKX SYN1 TMEM125 SNX25 DAPK3 SREK1 ITM2A TMEM255A ASIC4 LRBA FCHSD2 TUSC3 CEP192 FOXR2 PABIR3 TLR7 TSPAN7 KMT2E SLC18B1 DONSON RPS4X MEPE ZBTB10 DHX8 GNAS GLA MFN2 ERH CGN MAGI2 PRRC1 PPIB MDH2 TENM1 ABHD6 IKBKG APLP2 DOCK2 CACNG8 MOSPD2 HS6ST2 GABARAP XIAP MAP4K3 PLXNA3 BRCC3 EIF4ENIF1 GPC5 CHID1 ANKRD11 HDAC6 IL31RA NSD2 PDCD1LG2 TRAPPC4 DDX50 WWC2 NELL1 CALM2 FBXW11 RAB39B ZFR FRMD7 EHMT2 MED15 DNAI3 CCDC88A C2CD4B APEX2 CDKL5 SDHAF2 TLNRD1 GPR180 ISCA2 ZKSCAN7 ITSN1 MOV10L1 PLP1 RAN PNRC2 DNAJC5 HNRNPH2 DMXL1 HEXIM2 SFXN2 NARS2 PFKFB2 AK5 MCF2 TRIM11 MSN TRPM8 CELF6 CDC73 SFI1 CHRDL1 PXYLP1 KIR3DL2 MSL3 MDGA2 KLHL13 POF1B WDR93 MTCP1 HACE1 SMIM9 YY1 REXO2 RRP15 TBC1D32 MAML3 PPP1R3F EPG5 AP1S2 UBB YWHAB MAOA MCM10 NFXL1 FLNB PPP1R13B PLIN4 KANSL1 RALA NUGGC POLA1 TMEM178B SNX9 GSPT1 PCMT1 GPR34 PFDN4 LRRC4C ULK4 SMG5 ARAF ASTN2 RUNDC3B SCRT1 TAOK3 SNX29 XK SH2B3 GOLT1B GREB1L SERPINA7 OPHN1 RPS17 ACIN1 SLC6A14 HSPA2 PHF6 OTUB1 PPHLN1 SEMA3C TRAK1 PDS5B ZRSR2 LNPEP CCDC171 PJA1 ACSF3 CLDN14 ATL1 ISOC1 TRIM47 XPNPEP2 NKRF SYF2 SYT14 DYNC1LI1 MTG2 SMYD3 ARIH1 TRIP4 MAGEE2 NDUFB2 TYW3 GUCY2F TBX22 CHD1 MYCT1 MMGT1 MAGEB5 REXO1 CLCN5 NOX1 PAIP2 VSIG4 TMEM164 ANPEP DYNLT3 MYSM1 ADAM18 HNRNPLL DYRK1A ZC4H2 KLF8 BRWD3 CDC37L1 PRPF38B FHIT IL33R PDE1C RNF151 WDR48 SETX LRRC36 IFT56 PTBP2 BMPER PRR32 IFRD1 CPXCR1 HTR1F TRA2B PCDH19 TCEAL3 IFT43 AGPS MTMR12 LUZP4 B3GALT1 TMEM163 PDPK1 PLS3 FER1L5 IL1RAPL2 ITGAD SUGCT LRCH2 SNX12 DRP2 ZFYVE16 IDE AGPAT3 MID1 CPEB2 MTM1 SPATA1 ZC3H12B PAQR6 KLHL17 GALNT11 DTL THOC2 PCDH11X SMARCA5 KPNA6 TEX14 BBS9 TBC1D8B ATP11C ARHGAP4 IQSEC2 SCAF4 ARHGEF33 PGK1 FHL1 SGCZ BROX RAP2C ZCCHC8 PDE1A GAB3 PIM1 INTS6 ARHGAP6 ITGA9 PDZK1 GPBP1 TRMT2B GABRG3 UNC13B ENOX2 PPM1B PIGX STPG2 ELFN2 UXS1 MDM2 MFN1 MORC1 EAPP STAG2 ARF4 MLC1 MAGT1 FIG4 ACSL1 POLN ATP9B SPTY2D1 VPS13B KLHL7 FAM156A SNTG1 HMGA2 EGFR AGBL4 DMD SMG1 RFX2 MBNL3 PWWP3B DAPK1 CD40LG IER5 FTO DIDO1 ZCCHC7 ILF3 PHKA1 BCAS1 IRS4 FNDC3B REPS2 TASOR2 DLGAP2 SMARCA2 KDELR2 CDC40 PABIR2 CRY2 AEBP2 HIF1AN VGLL1 PAK3 FAM3D JARID2 MAGEB18 EDA UTY SEMA3D MAGEE1 PCYT1B FSD1L SS18L1 STYXL1 FGF2 SORCS2 DOCK11 IFT74 COL4A5 TEX13A ZHX3 ALG13 HDX MTFR2 RAB24 MYL4 TXNIP RBM3 GPR101 ALAS2 GTF2IRD2 CCDC138 ZZEF1 SRSF1 SPSB3 PABPC5 PKN2 CTPS2 FBXL19 EFHC2 PDZD4 SIRT4 ITFG1 NUDT21 PRRG1 MAMLD1 MORC4 ANGPT4 DCX LIN52 ATP6V0A2 GLI3 SHROOM2 PRELID1 LPAR4 PPA2 DPH5 ZBTB12 ARB2A TSNAX P2RY10 JKAMP EP400 MED12L SLC51A OGA PBDC1 RTL4 DDX3X GLRA2 UNK MPRIP GEMIN6 ROCK2 NRK THADA QKI SFMBT1 DHX32 DENND10 SYTL4 KDM6A RPL36AL CCNB3 RASA1 COL19A1 ANK1 TRO COX20 APOO F8 KLF16 COIL DNAAF2 CCDC14 ATG10 RPGR ZFAND3 ORC5 CDCA7L TSC22D3 NPL RPL10 PDK3 ZC3H7A MYO5B MAP7D2 TRPC5 PHF23 NECAB1 ZRANB3 FAM120C TAF1 FGF13 SH3BGRL UPF3B DGKK DIP2A GABRA3 MGAT2 TDRD1 HNRNPM SALL3 SFMBT2 WNK1 RALGAPB NHS NSD1 PHYKPL CENPO ZDHHC15 ARID1B PHAX CNKSR2 AP1B1 SRSF7 PPP1CC USP11 DDX55 PLS1 WNK3 AMMECR1 CREG1 ATRX ABTB3 HERC2 APOOL GNL3L MCTS1 CYLC1 LRP1B RFC3 MLH1 CCDC146 KIF27 PID1 GRIPAP1 ARHGEF9 SLC16A2 RAB33A EXOC6B NR2C2 ARMC1 VBP1 FRMPD3 EPM2AIP1 TBCCD1 GPRASP3 MOSPD1 OGT DDAH1 RNF128 SON AWAT2 H3-3B CAMTA1 RNF185 UBA1 TMEM97 KDM5B EEF1A1 CUL5 L3HYPDH GPR174 BGN CCDC120 HSP90AA1 SH3KBP1 NFE2L3 SRPX EEFSEC COA8 USP9X SUDS3 CTNNBIP1 PPP6R1 CD247 FANK1 STIM2 TMEM47 MAP3K15 ALDH7A1 IMMP2L PREB USP9Y MAOB SLC25A30 H2AB3 TASP1 CAPN6 ST6GALNAC3 HNRNPA2B1 DGKG AFF2 SPATS2 IKBIP CSMD2 STAM2 STK40 PEX6 PRKN RAI14 BRD3 MED12 ACSL4 CDKN2D TAB3 CNTNAP2 MAGEB4 KCTD19 CIZ1 MYBL1 NXF3 SPACA5 FAM76B SENP6 MAML2 FSIP1 RSRC1 UTP4 MAGEB16 ASB12 ACAP3 AR SH3RF3 FRMPD4 TMEM132D TMEM260 DYNC2I1 DNAJC3 PPP1R9A SLC9A7 GRIA4 KIF4A SLC25A31 MRPS34 EIF3A E2F6 SPACA7 FAM151B MID2 GPRASP1 DACH2 NYX JADE3 PHEX RBM41 ENPP6 SPAG9 HIC1 ANKRD44 MYO18B IER2 FUNDC1 SOS1 HTR2C MED14 VWC2 UTRN MTMR1 SLC25A53 VMP1 PPP4R3B USP26 RPS25 STK39 DCDC2C CSHL1 KANSL3 TBL1X ABCB7 SMO CCSER1 MOGAT1 CCDC92 AK3 RPS6KA6 FMR1NB SLC35D1 ATG4A TENT5D SNRK IFT122 ARID1A SENP2 CAPS2 NSDHL SHROOM4 MCOLN3 RBL1 WASF1 PLAC1 SLITRK4 MAPRE2 SMARCA1 GPC3 ARMCX4 IL13RA2 CETN2 KLHL4 H2AZ2 PMPCB PDHA1 PUSL1 IL13RA1 TTC28 CEP63 SYTL5 CSMD1 SYNJ1 EEF2 ATP2B3 ZFP62 GALNT7 AKAP9 OTC SMC4 ATP7A ZMAT1 PHF8 ANAPC13 HJURP HDAC8 CBX3 KRABD3 CHM TOPBP1 ATP6AP2 MECP2 SYNCRIP ACTR3B SLC25A43 UBE2I CENPI TMEM185B LARS2 CYBB CASK OCRL ERG LEKR1 SYNE1 NOVA1 INTS6L APBA1 ARSB ARHGEF6 NPC2 UBL3 MINDY2 TTC34 TIAM1 WDR44 MIEF1 NUBP2 RPS2 PPP1R14C RAB43 FMR1 CRKL YOD1 PSME4 PIGA FLNA SLC38A5 GRIA3 ANK2 SLC9A1 UBC FAM135A CEP57 KLHDC4 MON2 MRPS18A FILIP1 RPS6 TEX11 SRPX2 STOX1 ABCC12
Column: pbio.3001085.s010.xlsx-Fig_7A-MAX_WT_TESTES; pbio.3001085.s010.xlsx-Fig_7E-MAX_WT_TESTES; pbio.3001085.s010.xlsx-Fig_S7B-GENE_LIST_UPLOADED_TO_ENRICHR_MAX_WT_TESTES_874_GENES

Genes (571): HMBOX1 CSMD2 TNIK CNTN5 AFAP1 DOCK10 NSMCE2 PPP6R1 UNC13B BAZ2B SLC39A12 D2HGDH STK3 ANKRD42 ATP2B2 SH3RF3 CMSS1 PRIM2 NCOR2 ANKFY1 TRAK1 BMS1 TMCO4 ACYP2 BBS9 RARS2 UNC80 ADAMTS3 NRXN1 LRRC49 SOS2 KANK1 CELF4 SLC17A2 DAPK1 FANK1 SNX29 PATE2 MTUS2 LRRK1 CENPO ANK1 CEP128 ARNT RAB22A RCAN1 FCGBP SP100 TANGO6 MIEF1 BPTF CDCA7L TBC1D5 DPH5 TRAPPC9 ATG7 MINPP1 COIL TMEM125 RBM47 RNF150 LAMA2 ANPEP MYO3B SRSF10 HJURP MLC1 RASGRF1 HEPHL1 FMN2 CNKSR3 PLK5 ENPP6 MAP4K3 RAI14 STAM2 ST6GALNAC1 COL4A4 RAPGEF6 ITGAD NDST4 CUL5 FOCAD CELF2 THSD7A SNTG1 MROH7 ABI3BP THSD7B DEUP1 HPSE2 ERG ARSB EIF2AK4 PIGX MAT1A ERCC3 ANKRD7 MDGA2 FILIP1 RBM25 SFI1 USP6NL SH2D4A CDK8 ZFAND3 INTS9 STXBP6 ROBO2 CDKN2A MIGA1 CATSPERT PPP2R2B EMC2 CNGB3 POLD3 MATN3 IFT122 ANKRD12 GPHN NMT1 PLCB1 CPNE8 PLCL2 PPM1L RFX8 RABGAP1L KIF24 ATP8A1 DLGAP2 CADPS2 NTRK3 QTGAL PHIP SMG1 MYCBP2 KCNK9 KLHL2 GAS7 EIF2B3 HSD17B11 PLXDC2 ZFYVE16 GRIN2A CTNNA3 TDRD1 ACOT7 TMED6 GABRB3 OSBPL8 SIRAL1 SPAG9 TTLL7 NSUN4 FNDC3A ARG1 XKR4 BFAR SMAD2 GABBR2 ZRANB3 AGBL4 RSBN1 VPS41 HHAT TTC13 B3GALT5 GPR158 EYA4 RRP15 SENP1 ALKAL2 MPPED1 ARHGAP21 ARHGEF12 COLEC12 UBC EZH2 SECISBP2L DIS3L2 PRKCB SIK3 POLR3B BEND5 SORBS1 ARID1B NPAS3 FNIP1 ARHGAP26 CNTN4 MBNL1 DYTN RAN CALN1 CHL1 DENND10 TIAM1 MAGI3 BIRC2 MORC1 GULP1 NAV3 KLF12 STXBP5 RORA GRIA4 BFSP1 MEPE PLS1 BRI3 EPM2AIP1 CPEB3 ATRNL1 SMYD3 NUBPL NDST3 NSF FBRSL1 ORC4 OTUD7A KRT28 GLRA3 AP3B2 INPP4B ORC5 LMO7 ZDHHC14 QRSL1 MRPS18A FGF12 WWC2 LGI1 RFTN2 DTNA USP34 TSGA13 PREX2 CACNA1D CMC1 KCNAB1 PAXIP1 UGGT2 KCNK12 GNAO1 ATP2A2 RREB1 GLT6D1 UTP20 SLC7A14 HSPG2 RALGAPA1 GPR180 INPP5A RBFOX3 MEGF10 DMGDH PRUNE2 FANCI LPIN1 MID1 SOX6 TENM3 NR6A1 VPS45 CLIC5 CD247 RASSF5 ASTN2 CCDC93 RASSF4 PRKCA POU6F1 ASAH2 RPAP2 TMEM163 PDE4D KLHL31 TMCC3 ABCA13 NKAIN2 FASTKD2 HDAC4 NALCN FGF14 ACAP2 CNTRL FNDC1 MPPED2 GSPT1 VRK1 KLHL7 NCOA1 EIF2D LMF1 DTL SNCA FNBP1 GRID2 MAGI2 SUGCT MINDY2 LINGO2 GRIP1 GFRA1 CRPPA DYDC2 CCDC122 GALC MOGAT1 CDKL3 MTMR12 NOVA1 LPCAT1 MASTL FAM168A FOXP2 SPATA16 DNAI3 LCORL LYST SLC44A5 TPP2 SRA1 PFDN4 ULK4 ANKRD44 SYNE1 SLC4A4 HACE1 TASP1 MSL2 FBXW7 SLC38A9 FLRT1 ARB2A MON2 ZFP64 MED8 TSNAX COPG2 MERTK ACAP3 CFHR2 TACR3 CEP112 PEX1 SNX9 KCTD16 PIP5K1B TTC34 CREG1 BZW2 PPP2R5E NCAM1 CLDN14 FIG4 PPP1R14C RERE PCCA ST8SIA6 RNF138 NRG3 GALNT13 RBPMS CDK14 PDPK1 EIF4ENIF1 CLDN17 SCEL GLP2R PNPT1 METTL8 MBOAT2 NET1 TNR NEO1 INTU SPATA6 FAF1 RECK SPACA7 FBXL7 FGF18 USO1 PUM2 OSBPL1A AK5 PCNX1 HMCN1 PTPRT MAML2 DYNC1I1 RBP7 PHEX TRPM1 ITPR2 WDR76 FRAS1 LONRF2 SPO11 TTC28 SIPA1L1 CAMK1D ACADL CDH12 MFN2 ERCC6 KLHL18 ADCY2 CCDC91 HIBCH DUSP5 DAPK3 NCBP1 SHROOM4 KDELR2 RYK EEF2 DOK6 MINDY3 CSMD1 ZBTB20 HOOK3 FBXL19 LOXHD1 ALPK1 SPATA1 LEPR RBFOX1 CEP162 SCFD2 GALM SIAH2 LARS2 ST8SIA5 MCOLN3 RAD51B PCMT1 SERPINI1 FUT8 CCNF CCL28 SCNN1A MACROD1 AIDA G3BP1 JARID2 UXS1 RPS6KC1 STAG1 CSF2RA SSBP2 AVEN GALNT16 THADA PRKN GABRP MSH2 KCNH5 CAMSAP2 POP1 PPP1R9A SP140 BMP5 LHFPL3 PTPRD ZSWIM6 DOCK2 FANCC EYA3 APOOL ATXN7 DCLRE1C ATXN3 UQCRC1 SAMD5 CDYL2 NTM CDH18 USP32 GRM7 SLIT2 ARK2C DIP2C RHO SDK2 IDE SMO DNAH8 CDH11 FNDC3B ALPK2 TTC17 HRNR AP1B1 ARAP1 MYMK PDS5A PXYLP1 ARHGAP32 GSE1 SPATS2 FILIP1L SNX6 EIF5 SNX25 ST3GAL4 SSR1 UGT3A1 SYT14 POTEG CAMTA1 TRPM8 ATP6V0A2 GABPB1 GRIK2 FLNB DHX32 CATSPERB MIPOL1 GLT1D1 DYNLRB1 GOLT1B TUSC3 TRIP4 NTN4 ITK ABCG5 CDH6 PPM1E MIPEP ANKAR NXPE3 SPG11 PCDH9 NCF4 TBCCD1 DPH6 BROX SNX24 NBR1 TBC1D32 DENND2B MUC4 TLR2 PIAS1 EPM2A HES3 MYRFL PRKD1 CLEC6A ST6GALNAC3 TPK1 SZT2 SP110 EGFR REXO2 CCDC171 HERC2 PAK5 FRMD3 PPHLN1 SCAPER CACNA1B PDCD7 FAM3D ABTB3 DHX8 GRPEL1 ATL1 MLH1
Column: pbio.3001085.s010.xlsx-Fig_7A-MAX_KO_TESTES; pbio.3001085.s010.xlsx-Fig_7G-MAX_KO_TESTES; pbio.3001085.s010.xlsx-Fig_S7C-GENE_LIST_UPLOADED_TO_ENRICHR_MAX_KO_TESTES_627_GENES

Genes (507): KCNK9 SULT1C2 PDZRN3 TWIST2 LRRC59 PPFIBP2 XPOT CLSTN2 EDN3 LIPG PPP1R13L DSCAM GRID1 ST6GALNAC6 IQGAP2 CPXM2 GPC5 IRF2BPL SP110 SDK1 SACK1B BFSP2 OLFM4 AFF3 SP140 RPS29 TMEM132D CADM1 OPCML GRM8 LIN7A GALNT14 RFX5 NAMPT MTUS2 IGF1R TAFA1 GMFB TAFA4 CD63 RAPGEF5 ITPRID1 NRXN3 PPP1R14B AURKA HECW1 PPP1R17 DOCK2 DNER GRIP1 PKM DDHD2 INTS7 IQSEC3 ARHGEF2 PRDM16 CDH4 TRPA1 LMBRD1 SYT16 ASIC4 JADE2 PTPRT NKAIN2 SPAG16 SAMD5 DPP10 PRXL2A ATP2B2 DNAH11 PFKFB3 FSHR PCDHA6 PCDHA8 FBXO33 KDM6B RAB27B HMGA1 TBX5 ITLN1 INSC PHACTR1 NHS SLC22A2 ANGPTL2 KLHL14 LAPTM4A DGKB ATP10B OPA3 APBA2 SCN10A NRG1 KCTD16 TOP1 ITGA9 MYH2 APBB1IP SLC5A7 ANKLE1 SNRNP35 CCDC60 LHCGR PCSK2 ST8SIA1 PRKN CSMD1 DSCAML1 CAMTA1 SNTG1 CHST9 CARD11 PRIMA1 CNTNAP4 SHC4 CACNA1E KIF6 SMO PIK3IP1 CLNK DHRS7 REG3G A2M OTUD7A ST6GALNAC3 GRIN2A ST6GAL2 GOLT1B CDC42 NUP62 ORAI2 U2AF1 ACOXL SEC24A SNTG2 CACNG3 PPP2R2B ARL5B NRXN1 RECQL HES1 PCDH15 STK32B PAK5 BMP5 PCDHA11 SH3BP5 FRMPD4 RANBP17 ABCA6 DNAH8 DAB1 MID1IP1 PLCB1 SV2B BHLHE40 PTPRZ1 MBD3 IGSF21 FAT3 ADRA1A NSA2 DCC ZNF423 TXNIP VAT1L RABEP2 SPINK14 SLC25A21 POTEG KCNC2 SLAMF6 NAV3 FGF14 ANO5 SLC16A7 CACNA2D3 POLR2L AXL SLC43A2 RYR3 TAGAP DYNC1I1 TCERG1L RFX6 CSMD2 NOL4 PLBD2 CLVS2 NLRC3 ADAMTSL1 SORCS3 DPP6 PARP2 AVEN CCN1 SCN11A ABCA13 IRAK1BP1 SLC12A9 HS3ST3A1 PPP1R14C JADE1 AGBL1 FOXO3 SLC24A2 PER1 LDB2 PHACTR3 TMEM72 MYH8 ANKRD28 CCDC178 BRINP3 TAFA2 MAGI1 B3GALT5 SLC24A4 CD244 REPS2 L3MBTL4 NEMF GADL1 NPAS3 EID1 CNTN4 STXBP6 CHRM3 SLC35F3 PTPRN2 CSTF1 DOK5 CNTN5 CPNE4 TRABD2B TMEM108 ANKS1B SLC6A11 STAMBPL1 FLI1 RIMBP2 UTRN ZZZ3 EIF5 TMEM125 PDIA5 TACR1 USP29 CDH13 TRIM35 MEGF6 DUSP6 COL22A1 ABCB5 PCDHA3 ASXL3 ADAMTS18 SLC39A14 VPS45 RGS7 CAPN13 TRIM65 ADCY1 NTM NOL10 EPM2A MEGF10 PCDHA5 CCND2 LRRIQ3 EYA1 ACTR3B FBN2 ATF7 NELL1 DNAH9 LMO1 PCDHA7 PCDHA2 SYT1 INSYN2B VSTM4 SERPINA5 UST TENM3 DDX50 CHRNA7 PRELID2 MEPE RSPO3 ANO4 CNTNAP2 HS3ST5 CES5A ANXA7 SCN2A SLC25A36 NYAP2 ZMAT4 MYT1L EFCAB6 TRIM11 CHST15 PRKCB NTRK3 YY1 TENM4 ARF6 USH2A DAAM2 KCNMA1 UBASH3A KLHL29 BPIFA1 SLC35F1 SLC24A3 SYT9 RBM19 TSPAN4 NUP205 SYNPR CALN1 KCNMB2 RGS6 LY9 TRIM42 GABRG3 COPS7A HS3ST4 LMCD1 CCDC149 RBPJ SRGAP1 LMO3 HHAT UMODL1 ABCA1 GP2 CIART CACNA1A SLAMF1 IFFO2 GLUL SPTLC3 WDFY4 SLC1A6 TMEM132E ELMOD1 SLCO5A1 GRIN2B MUC5AC SHB SH3RF3 C2CD5 KCNN2 ARRDC4 TMTC2 DLGAP1 ATP8A2 LRRC3B PDE1C EEF2 KIF26B RPH3A UNC13C GPR26 TSHZ2 COL25A1 XYLT1 GNPNAT1 GFM2 BCL2L11 PHOSPHO1 GAPDH KCNJ6 DEFB114 NSUN2 KLF10 DLG2 ST8SIA2 KLF11 CCNG2 SCGB3A2 PRKCQ TMEM132B SPOCK1 TMPRSS11F FREM3 HSPA8 CAMKMT ODAD4 CRYBG3 MYO3B PCDHA12 AJAP1 PIGQ MFGE8 KCNQ3 ASIC2 RAN TMEM178B REXO2 NOS1 DCAF17 PLXNA4 SOX5 ZPBP ANO2 UBE2QL1 SOX6 MACROD2 ADAMTS17 GPR158 SRRM1 TTL CATSPERB GNG12 LRRN1 BPIFA2 PCDHA9 PCDHA1 UNC79 MYH1 ELMO1 TSHZ3 ANKAR TRDN PCP4 EIF4E2 MOB3C GOT2 EBF1 TIAM1 MTHFD2L IGSF5 CADPS2 RBFOX1 RNH1 PPM1A TRPM8 SRD5A1 EDAR LHFPL3 DHX37 PLD5 ADAMTS19 PKHD1 PCDHAC1 YWHAZ IQCJ COL6A5 KLF8 SLC44A5 PLCB3 FHIT POLR1G RPP14 EPHB1 LCP2 ADCY2 SLC13A1 SYT14 LAMA1 GRIK3 NALF1 CITED2 HS3ST2 IL1RAPL2 VGLL4 RALGPS1 HS6ST3 ABCC9 MALT1 NRGN ASTN2 GLP1R WSCD1 JAKMIP1 PLAGL1 PROX1 ALK CHRNB3 PRMT1 NEGR1 SLC4A4 MYO16 SDK2 ATF5 KIRREL3 HYDIN KCNH1 ABCG2 BLCAP CADPS ATRNL1 NTRK2 MLLT10 NSUN6 DBP PKIB METTL8 FMN2 WWOX UMOD NFE2L2 DPF3 LRFN2
Column: pbio.3001085.s010.xlsx-Fig_8C-MLX_3T3; pbio.3001085.s010.xlsx-Fig_S8A-MLX_3T3

Genes (46): CDH18 HHAT PLCB1 LPIN1 SP140 CADPS2 MYRFL RNF138 ROBO2 DCLRE1C CTNNA3 NTN4 STK3 SDK2 GRID2 NRXN1 LINGO2 PRKCA PRUNE2 ATP8A1 ACADL RBM25 NSUN4 GABPB1 NAV3 CNTN4 CCL28 TTC17 CDH12 SP100 CDH11 FGF14 PDE4D GALNT13 ARHGAP21 LRRK1 KCTD16 CNTN5 GRM7 CHL1 SP110 PTPRD LAMA2 SENP1 NDST3 PATE2
Column: pbio.3001085.s010.xlsx-Fig_S7D-GENE_LIST_UPLOADED_TO_ENRICHR_MAX_KO_TESTES_DE_NOVO_53_GENES

Genes (65): TIAM1 LDB2 ELMO1 GRM8 TSHZ3 CDH4 MTUS2 EBF1 PRDM16 NHS RANBP17 CHST15 COL6A5 ZNF423 STXBP6 PRKN PKHD1 RAB27B UNC13C DPP6 SRGAP1 NTRK3 AFF3 TENM4 SCN2A PLCB1 MYO3B KIF6 SLC24A3 TMTC2 LMBRD1 MYO16 FMN2 FLI1 ITGA9 INSC NPAS3 DAAM2 KIRREL3 CACNA2D3 CLSTN2 ADAMTSL1 XYLT1 TAFA1 KLHL29 CSMD1 PRXL2A ALK MEGF6 EDAR PAK5 ADCY1 EYA1 ABCG2 CDH13 SLCO5A1 SDK2 LMCD1 PDZRN3 KCNH1 OTUD7A SYNPR PPP2R2B FBN2 SLC4A4
Column: pbio.3001085.s010.xlsx-Fig_S8C-GENE_LIST_UPLOADED_TO_ENRICHR_MAX_KO_3T3_DE_NOVO_69_GENES

Genes (1463): SMARCA4 CAD KCTD16 RPL3L NACA KIZ ATF7 KIF2A FGFBP3 ATF4 FRMPD4 SHPRH RAMAC NRN1 STARD3NL DYNC2I1 TAF1C MORF4L1 MACROH2A2 TNS3 CDYL2 LRRC8B ADSL LARGE2 RSBN1 MALL HMG20A HAO1 GRM1 NSUN5 SAP30 CAMK4 TMEM238 TMEM69 LRRC8A SCO1 PGC DRC5 FMNL3 TOP1 SECISBP2L HS3ST4 MMAA SNAPIN CCDC106 CATSPER3 NOL11 FRMD6 TC2N CLDN6 MAX KCNQ5 TMEM129 APOB DQX1 NETO1 MGAT4C SNRPB YWHAH PEPD LSP1 GALNT4 PRELID2 PAN3 MMP11 EVL DOK5 SLC35H1 SH2B3 BAG2 GINS4 DHRS1 HAUS8 OSBP FAR2 VAPA NT5C HBS1L CMTM7 USP3 PPP1R14C MYBBP1A MFN1 RPS17 IARS2 GFRA2 MEX3B CLIP2 TIAM2 H2AX SON WDR77 SMIM14 NT5C3A PTTG1IP EFCAB9 WTAP TMED10 SLC25A36 PLOD3 PEX16 CYLD CHCHD1 ETNK1 CHST15 ABCA13 SIRT2 KLHL13 CDK12 ARL16 STAC SIRT1 PSPC1 LIPC APEX1 ATM CACUL1 KLHDC3 F3 SEC14L4 GCC2 ANAPC13 SLC26A8 CCND1 ABCB6 ANK2 EXOSC1 ST3GAL1 DPYSL2 ACIN1 SGK2 CEP63 IFRD1 ATP5F1A CDC16 GRB10 LIN28B RFX4 SNTG2 CHD4 ZSWIM4 TIMP2 TXNIP VSTM2B CXXC5 ARHGAP28 ODAD2 HAUS4 TAF5L ADAM11 ASPH HOXB9 ANKRD40 TUBD1 SLC22A8 RAB3A SLC33A1 DUSP2 SEMA4B PSAP NCALD PPP1CA GART ZDHHC9 MRC1 VPS16 SLC16A10 PAK5 PCDHA2 CENPT GOPC ZNHIT1 TTYH2 CDR2 INSYN2B NUP93 CTTNBP2 NUFIP2 RPS26 PAPPA2 KIF20A EIF4G2 GML ASXL3 INTS9 MAPRE3 KCNH8 VEZF1 ZBTB9 DARS1 CREBBP PTPRB ATP6V1D ITLN1 FASTKD2 GOLGA7B PRPF38A PLIN4 CCNL1 CCNB3 MINDY4 TIAL1 SLC38A10 MAGEB1 HEATR3 PUS7L DTNB CDK5 RNF4 TMEM70 TM2D3 PCBP2 ZBTB49 RAD21 KIF1C VPS11 XBP1 GJC1 VDAC1 KLHL29 SPHK2 ARIH1 CPEB3 DNMT3A GLB1 RPLP1 KCNK9 NFKBIZ SYVN1 RPS13 ORC1 APOF EEF2K ZFYVE21 TUBA1B SIPA1L3 CNN2 CABLES1 SYT9 ZNF18 RAP2B NPEPL1 PLK3 CLPTM1 RNF216 TELO2 ANKRD13B RIOK3 IFRD2 KCNMB2 IRX3 ACTG1 GOLGA7 NDUFAF4 EFCAB11 TMCC1 HSPB9 SLC35F4 TRIM66 UBOX5 LAMB1 H3C8 ANKHD1 LARS2 HOXA1 ZIC3 CCDC85B ZNRF1 GYPC PLEKHA4 NOL10 CCND2 SEPHS2 NUP35 WASF3 CPXM2 ATAD2B RPS16 TNFRSF12A MRPL11 CHST9 WDR90 GTPBP4 CDC40 FABP7 GRIA2 NAA30 SEL1L DNPH1 PLCB4 LCE6A MAST4 CHORDC1 PRRX1 EDN3 TENM2 MCRIP1 NUSAP1 SAP18 DAPK1 EIF3C THRA TBC1D10C PTGR3 KAT2A RHNO1 NMNAT1 HTRA2 KCNQ2 TMEM80 UCHL3 PRDX3 RAB24 DDX54 RIPK1 CAMLG NFKBIA CCNG2 CDH12 PSMB3 DTX1 APOOL ANKAR CNEP1R1 MROH8 NSUN7 ARAP1 EME2 ARPC2 GAREM1 BRD8 HGS XPNPEP3 RFT1 MTPAP WAC IPMK STRAP MRM3 GALK1 TCL1A SLC39A9 SPOCK3 DOCK10 COX8C PPP1R15B ATR SPRY4 ZCCHC24 TBX5 DCDC2 IMP4 PGAP2 IMMP2L GLOD4 SOX9 PDXK FLNC RPN1 CCDC71 ARV1 MAGT1 DNAJB6 FCHSD2 FGD5 PDE2A PER3 ZNF276 CREB3 CCT3 RDH14 POLB PRSS36 RETSAT HSP90B1 FARP2 PARVA SQLE CBX6 TKT TRIM28 RAI2 LPL PRIMA1 EPG5 EPHA2 GNG10 CASP8 TGDS UBE2S PTPRK FGF9 TMEM158 CHCHD7 PICALM HSD3B1 ACACA STK10 RPL10A SHC4 CLK2 ACADM PLXNB2 CRCP EZR POC1B RDH13 CD81 FKBP11 QTRT1 CRIPT PHGDH VMA22 TXNDC17 MEGF10 DUSP6 SYT14 HPS5 COX5A MIER3 ARHGEF2 MTCL3 BORA HCN3 ZMAT3 PDCD2L APTX NOTCH3 PCED1A RPS3 SAXO6 LARGE1 EVA1B FAM13C LRRC7 POM121L12 NR1I3 RALYL PPID TMC6 PPP1R13L DDX24 ETS2 UNC79 TMEM178B MELK VSNL1 TSC22D1 PIGL HYOU1 ANKRD13A MAPK7 POLR3E TOR1AIP2 ELAC2 MIS12 PPFIA2 PCDHA5 AK7 PKIG CCN1 SUGP1 CLASP1 KDM6A RPH3A BFSP1 PACS2 ACTB UBA1 CSF2RB MAP4K5 TSKU DHX8 TTC13 RSPO3 EDEM2 RHOB RRBP1 CALR FUS TOP1MT THSD7A SAT1 HDAC5 FITM2 SLC25A21 EPHB6 SF1 GANAB USO1 TESPA1 PTPN11 KARS1 CCBE1 INPP4A CYP20A1 SPIRE2 PIH1D2 CEP41 CORO2A EZH2 MRPS26 SLC24A3 DDX5 ATXN7L2 SMS NOM1 FAM114A2 HNF1A PIKFYVE PNO1 GMEB1 GABRB3 PFKP ADRA2C CNOT10 SRSF11 CTBP1 KRAS C8A FAM181A ZNF568 PDE3B SPTLC2 FHIP2A ELOB LBH EMG1 PCDHA11 UTRN MAU2 GIT1 NIFK G6PC3 ID3 SLBP WDR55 PRKAA1 TES TASOR2 WDR1 NPHP1 MBD3 AHSA1 RNFT1 GIGYF1 MRPS34 UQCC1 FKBPL CEP95 KLHL28 PTPN23 RBBP5 ZBED5 MFSD2A LIG1 NEGR1 PRELID3A ST13 TP53 CPE SOS2 DNAH11 TTC17 CRABP1 GPALPP1 PRDM5 EPC1 RPGRIP1L ADO RMI1 HOXB6 GNAL BMPER FYN CFTR DUSP4 SOWAHC MAFF EIF2S1 VPS8 NDUFB10 SEC24D ITK DPP10 KCNB2 MED18 IQGAP1 PHF20L1 CBLB MSH6 GNPTAB SHQ1 H2AJ TRIM65 KLC4 REV3L DPY19L1 DNAJC9 LZIC PTPN2 CEP170B PLEKHG3 HS3ST5 COL25A1 PPTC7 GEMIN2 DZIP3 COPS7A PHF12 NUTF2 RPS7 GRK3 FIBP EIF5 ARL8A KCTD15 TASP1 PIK3R5 GSKIP DSCAM NCEH1 HBEGF ENPP6 TPCN1 FBXO36 COPB1 SLC6A8 OPRK1 NR3C1 ATXN2 ZDHHC17 ATP10A MDFIC PNN PCDHA1 RCBTB1 ZBTB33 HIKESHI WDR18 TJP3 ATP6V0D1 HAUS1 UTP23 CDHR5 OAS2 TUT1 ARHGAP5 MEIS2 ATP5F1B GALNT10 GNG2 MAP3K4 TACC3 RASAL1 PLCL1 CHD6 HOXA6 ATXN3 CDC6 NXN MBOAT2 GPC4 ZFPL1 PTX4 DHX15 ISY1 KIF5B PID1 NAV2 TRIM7 GLS SLC25A5 UBE2Z AHNAK FLRT2 LRRC46 ATL2 PHF3 ARFGEF1 AZIN1 PRPF39 PRPSAP1 GPR39 AVPR1A IL17D ZNHIT6 ARHGAP39 ACD TRPV6 PLD3 DDX39A TFAP2B SDSL IKZF5 CYTH3 MAGEB4 LYAR IDH1 KIF3A NR2C1 RHOBTB1 NDUFA12 PCDHA6 TSACC TAF1D MRPL47 WDR36 TLE1 QRICH1 HOXB4 MTSS1 ACADSB HABP4 HERC2 STT3B EDEM1 DEAF1 PPP3CA PDIA6 CHRNA7 NAMPT DDB1 PVR DNER NCKAP5 FDPS POLR1F RCAN2 MOCS3 NME3 SLC20A1 GTF3C6 FOXM1 SRSF3 TRIP12 CANX MFSD12 TRAK2 VIM POLG KBTBD8 TOR1AIP1 ARRDC3 KCNK13 CYRIB ZPLD1 PIEZO2 NEK9 ROCK2 FOXH1 PPP2R1B MCMBP RALBP1 FEM1B ADAMTS2 SUMF1 OPRM1 NUDCD2 NPC1 LNX2 ZDHHC8 CENPM GPATCH4 EIF2S2 TRIB1 GSK3B VPS9D1 ASH2L LTBR CACNA2D1 FGFR2 BAHD1 CHERP SYNE3 TMEM115 CNPY3 MFN2 ING1 CAMSAP2 SMARCC2 LFNG ANKRD34A SMARCA1 ALG2 IRGQ UBA3 SLC30A5 RCE1 SDAD1 AGAP3 TGIF2 TAX1BP1 CKAP2 STYXL1 RNF13 PPP4R4 DOCK3 KCTD8 GC ABRAXAS1 ANKRD52 FBXL18 IFFO1 NADK WASF1 PCDHA12 CHKA RPL28 MIS18BP1 RPS6KB1 LEMD3 DIS3L2 STXBP5 TPT1 FNDC1 MRPL12 NDUFV2 SMURF2 BAZ2B LMAN2 PCDHA8 BTG1 TLE5 MAG ANKIB1 ALG8 ABHD4 TOMM22 ARCN1 YIPF7 ADAMTS1 JAGN1 ECE1 SIX1 PPM1B GIT2 SOCS4 TMEM109 SLC8B1 PFAS ATP5MF ACAT1 PRMT6 NPAS3 PROX2 BNIP3L NLRP10 UMOD PRKCD SLC4A2 BIN1 LHX5 HOXB7 PCDHA7 DDX51 TRAPPC2L MZT1 ZMYND8 CHUK CD63 HOXB8 RPL36AL PPM1A CDK1 SERF2 CLPP CUL7 CLTC DLC1 RNF166 ATP1A1 SRGAP1 PFDN4 TDP1 LAP3 NDUFB5 SNU13 CACNG3 HERC1 CPSF7 LRRTM1 KIF20B INSR RETREG3 PLEKHG1 CLIP1 SACK1E SIMC1 SNTB1 ABL1 AUP1 HDAC2 SCRN3 NPAT CHST12 SLAMF7 ZSCAN18 ATXN10 ADPRM MRPL10 SNAI2 JUN RRAS2 ZFP1 DDAH1 MEGF9 RNF122 DNAH6 SNRPA1 VIPAS39 CHMP1B RNF144A CTNNA1 NUP43 FKBP4 FAM222B GALNS ARFIP2 LAPTM4A SCN1A KRIT1 CMTR2 DSCC1 TAPBP EMC2 TUFM PTPRG CLMN ZBTB2 HOXB3 MRC2 FBXO42 ABCG2 RBKS MGAT2 PKD2 GLRX5 OSBPL1A ST8SIA5 RPL6 SCAF11 CHCHD10 SLIRP MBD6 OSGEP TRPC4AP SERINC1 SEMA3E ASB8 RNF10 SYF2 PRRC2C GIPC1 DLD ABCA7 THAP2 DDX10 TMTC2 RBBP6 TMUB1 CDCA5 IRAK4 CRTC3 PSMD11 SIVA1 PRPF38B TNNT3 BCAR1 CAMKK1 WDR62 ALKBH1 LRRC73 MND1 HNRNPK DPH2 ERH THAP12 DDX3X SPRYD3 NDEL1 BTBD16 DMBT1 PLEKHA1 PCTP PRPF8 PRKRIP1 LGALSL UBTF SMARCA5 MAN2A2 ADCK5 TFDP1 DPYD TAB2 EIF3F GPBP1L1 MRPS24 ST8SIA2 TSC1 FXR1 NOP9 EID1 ZCWPW1 PPP4R3A CCNB1 SPSB2 FZD1 CSRNP2 RGS17 RANBP9 NR4A2 PHACTR2 MYT1L HMMR ABCF1 GATAD1 TLN1 UBE2C GPR176 WARS1 DCLK2 SMG6 ANGPT1 MYC NFKBIB CISD1 SEC23A FLOT1 MYH14 UGT3A1 HOXA2 FBN1 SEC61B CTU2 GJA1 CHSY1 RPL27A GPR108 PIP5K1C THAP11 BBX PCDHA3 AMMECR1L EPRS1 NME2 CAND1 POMGNT2 DHRS7B COG5 DACT3 PRSS57 SLC12A6 SRP68 ARHGEF28 UBLCP1 H3-3B GPAM TRIM11 XPO6 HMGCL CHMP4B CCDC178 MRAP2 SAR1A AKAP12 ADAMTSL1 MS4A13 KDM8 FOXN3 RB1CC1 IFFO2 DOP1A MYH13 BMP2 GPR146 TIPARP ARL15 RPL5 GNL2 SDHAF2 TOGARAM1 PERP ADAMTSL5 RPS28 PCGF2 GMPS PPP1R3E ELMO1 NSMCE4A ABCF2 USP49 ZYX BZW2 SYS1 POLI CCDC86 CELF4 INCA1 ODC1 DUS3L GTF2H1 PRH1 OTOGL SDS TSFM ZFP36 HINT3 SGSH BLTP3A MRPL2 ATL1 DLST TBX3 PPP1R17 SETBP1 RPS24 GABPB1 COX7B FASTKD5 ZKSCAN8 AOAH PJA2 PRELID1 AFF1 ATG2B NFYA XRCC3 KTI12 SLC19A2 TIMM10B DEFB114 NAA10 PIGQ FOSB DCAF4 NELFB HS6ST2 SRPK2 NUFIP1 DPYSL3 RAB27B PARP1 FMNL2 SEC23IP IFT88 RITA1 HYAL2 UNC13A CHCHD5 PLIN2 CALU EYA1 HUS1 SLC27A4 KCNMA1 ANKRD11 GTF2A1L POLR1G DAAM2 THOC6 DET1 MFAP3 INTS4 PPP1R2 INTS5 GNAS HR PCBD2 ITGB7 DTHD1 ASAP1 RBMXL1 PDHB UBXN11 NEURL4 SMYD5 CAP2 EPN1 ABR COPS3 HEPACAM2 TMEM41B ZBBX RNF111 DDIT3 NUP205 INSIG1 MAEA TMEM138 PBX1 FLVCR1 ANKRD12 SART1 IL6R TRRAP RHOBTB2 KTN1 COX18 KCTD10 SLC16A7 PNPLA8 ARHGEF3 MEP1A FBXO30 SLC4A10 PRDM2 HNRNPR KLHDC8B FAM117A CSGALNACT1 NOP56 LIX1L CDC42EP3 FARP1 LPIN1 KDM5C PDCD2 ZFC3H1 ATAD2 GPX4 NHP2 RGMB DYNC1H1 SLC25A29 MED23 INO80 DROSHA SEC24A OIP5 TRAPPC10 GNAT2 DOCK11 LSM12 UBE3D KDM3A NOC4L DNAJB8 HINFP MAGI1 CHAMP1 BTBD10 MLC1 MYCN POLR1A CCT2 TERF2IP NCAPG2 POLR3GL BRI3 ATP6V1H YTHDC2 CRAT PPP5C ANKS4B DRC10 N4BP2L2 INPP4B B3GALNT2 TEX10 LTV1 CCNA2 DNAL4 KLHL14 CACHD1 ATE1 BCL7A NAT10 ZAR1 MRFAP1 WRAP53 RBM15 ABCF3 AMFR LRRC58 FAM184A WDFY4 LRRC9 ARGLU1 NIN GPR26 SRSF4 BAIAP2 PTCD3 ABCB4 ATP5PB AMPD2 DCDC2C TRIP10 THUMPD3 LMNB1 KRR1 NFAT5 SNRPD1 SNAPC4 GRIK3 PGM1 ATP6V0B HMGA1 COMTD1 KAZN URI1 NDUFA7 OSBPL9 PUM1 PPP1R15A SLC6A12 CERK POP5 FLT1 BAX DAAM1 OGA YBX1 TGM3 DYNLT4 CC2D1B DNAJA1 BPNT1 PIN4 SREBF2 HHIP TPM4 ANKMY2 DNAAF10 PAM NCOR1 OARD1 TMEM150C SNRPF PSMB1 IRF7 ITGA5 IMPA2 CAPN15 RPS5 BRI3BP TFF2 PANK2 DNAJC13 ADCK1 TTK TMC8 TEAD4 MYO9B ENKD1 PCDHA9 HSBP1 NWD2 DPF3 USP44 CIMIP2A AARS2 MLEC NEUROG3 RANBP6 IER3 RPL18 PAIP2B ADCY1 LRRC3B EIF4A2 MAP9 SLC2A1 PTPN13 SCRT1 ZBTB10 TBCCD1 HIC1 KHDRBS1 H4C16 STRADB CCNT1 RBM19 DNAJC14 SELENOW STMN1 WDR25 TMOD3 NTRK3 RUFY3 G3BP2 YPEL3 CCNDBP1 NUDT9 POLR3A IPCEF1 FTH1 DRAP1 NARS1 CYP51A1 OST4 ZDHHC16 TBX6 NEK4 TMPPE PTPRR LRIG1 CARMIL3 RAB11FIP2 GTF2IRD1 DPM1 MAPK14 TAF2 MEIS1 M6PR UNK ITFG1 LOX NR2F6 TUBG1 ORC5 PHB2 USP15 PDCD1LG2 SLC18A2 ESRRA UBE3C USP38 BCORL1 AHCY NEU1 RPS27L BMF UBE3A ELMOD3 MLF2 MAP1S CIRSR PAFAH1B1 DSTN DYRK1B ZNF260 GORAB URB2 GDE1 USPL1 ATP13A1 GAS7 ADD1 PLAG1 RANGRF DMRT1 DERL2 ANKS3 CYB561A3 USP39 HPCAL1 ZSCAN25 TXNDC12 LASP1 ANKRD17 PRDM9 CYBA MRI1 TET1 SPRED2 RPL36 SPINK8 YWHAQ DUS4L SLC25A46 RB1
Column: pbio.3001085.s010.xlsx-Fig_S8D-GENE_LIST_UPLOADED_TO_ENRICHR_MNT_WT_3T3_ONLY_1626_GENES

Paper: PMC8528285 (part 1 of 2)
